Source: Rummagene, which extracts columns of genes from supplementary tables. Genes are given as human symbols even where the study used another organism, and not in the table's order.

Genes (18): GAPDH GATA4 GATA6 HSF1 HSP90AA1 HSPA5 HSPB1 HSPE1 MIXL1 NANOG PAX6 POU5F1 SOX17 SOX2 TBX3 TBXT WNT3 WNT3A
Column: 41420_2024_1846_MOESM2_ESM.docx-1-qPCR_Primers_For_human_genes

Genes (1878): A4GALT AARS1 AASS ABCA2 ABCA7 ABCG2 ABHD4 ABR ABTB2 ACAD10 ACADS ACADSB ACADVL ACAP3 ACBD4 ACCS ACSS2 ACTC1 ACTL8 ACTN1 ACTN3 ACTR3 ADA2 ADAM11 ADAMTS15 ADAMTS16 ADAMTS2 ADAMTS7 ADCY2 ADCY6 ADD2 ADGRB2 ADGRG1 ADGRL2 ADI1 ADM2 ADPRHL1 ADRA2B AEN AFAP1 AGAP3 AGO1 AGO4 AGPAT3 AGRN AHDC1 AHNAK AHSA1 AIFM3 AJAP1 AJUBA AK4 AKAP11 AKAP8L ALCAM ALDH1L2 ALDOC ALG13 ALS2CL AMDHD2 AMH AMIGO2 AMMECR1 AMOTL2 ANKRA2 ANKRD10 ANKRD33B ANKRD65 ANKS3 ANKS6 ANO8 ANO9 ANOS1 ANXA1 ANXA2 ANXA5 AOC3 AP1S1 APBA2 APC APELA ARC ARFGAP1 ARFGEF1 ARHGAP31 ARHGAP39 ARHGEF17 ARHGEF19 ARHGEF25 ARHGEF4 ARID5A ARL4C ARL6IP5 ARMH4 ARNT2 ARPC2 ARPC5L ARRB1 ARRDC2 ARRDC3 ARSI ARVCF ASAH1 ASCC3 ASH2L ASIC1 ASIC3 ASNS ASPH ASPNAT ASS1 ASXL1 ATAD5 ATCAY ATF1 ATG16L2 ATL3 ATN1 ATP1A2 ATP1B2 ATP2A3 ATP2B4 ATP5ME ATP6V0E1 ATP6V1G1 ATP7B ATP8B1 ATP9A ATPSCKMT ATRN ATXN7L1 AURKC AUTS2 AXL B3GALT5 B3GNT7 B4GALNT3 B4GALNT4 BAG3 BAHCC1 BAK1 BARX1 BAX BBS1 BBS9 BCAM BCAN BCAR3 BCAT2 BCKDHA BCKDHB BCL6B BCORL1 BEGAIN BEND4 BEST2 BEST4 BEX1 BEX2 BEX5 BHLHE40 BIK BIN1 BLACAT1 BLOC1S2 BMP4 BNIPL BORCS6 BRINP1 BRIP1 BRSK1 BST2 BTBD10 BTG1 BTG2 BZW2 C13orf42 C14orf132 C16orf96 C17orf113 C1QTNF12 C1QTNF4 C1RL C1orf21 C1orf226 C2CD2 C2CD4C C3 C6orf141 CACNA1A CACNA1H CACNA2D2 CACNB3 CACNG4 CACNG7 CACYBP CADM1 CADM2 CADM3 CADM4 CADPS2 CALB1 CAMK1G CAMK2G CAMKV CANX CAPN13 CAPN5 CAPRIN2 CARMIL2 CARS1 CASP3 CAVIN1 CAVIN4 CBFA2T2 CBLC CBX7 CBX8 CBY1 CC2D1A CCBE1 CCDC14 CCDC177 CCDC3 CCDC57 CCDC74A CCDC85B CCDC85C CCDC88B CCHCR1 CCN1 CCN2 CCNB1IP1 CCNL2 CCS CCT2 CD151 CD4 CD9 CDC14B CDC25B CDC26 CDC37L1 CDC42EP2 CDC50B CDC6 CDC73 CDH10 CDH13 CDH24 CDH6 CDH9 CDHR1 CDK10 CDK18 CDK2AP2 CDK5RAP3 CDKN1A CDKN1C CDKN3 CEACAM19 CEBPA CEBPB CEBPG CELSR1 CELSR2 CENPC CENPH CENPV CENPVL3 CEP152 CEP85L CER1 CGN CHAC1 CHCHD3 CHCHD4 CHDH CHGA CHMP4A CHORDC1 CHPF CHST2 CHST4 CHST7 CHST9 CHTF18 CIP2A CIRBP CISD1 CIT CITED2 CKB CLCN2 CLCN6 CLDN3 CLDN4 CLEC2D CLIC1 CLIP3 CLMN CLTCL1 CMAS CMTM6 CNDP2 CNNM4 CNPY3 CNTN1 CNTN4 CNTNAP1 CNTNAP2 CNTRL CNTROB COBL COCH COL13A1 COL16A1 COL18A1 COL1A1 COL1A2 COL26A1 COL27A1 COL2A1 COL4A2 COL4A5 COL4A6 COL5A2 COL6A1 COL7A1 COL8A1 COL9A1 COL9A2 COL9A3 COLEC12 COPS9 COX6C CPAMD8 CPE CPNE2 CPNE7 CPNE8 CPT1A CPT1C CPXM1 CPXM2 CPZ CR2 CRABP2 CRACR2B CRAMP1 CRELD2 CRISPLD1 CRMP1 CROCC CRTC1 CRYBG2 CSE1L CSNK1E CSRP1 CSRP2 CSTB CTBP2 CTDSPL CTSF CTSV CTSZ CUEDC1 CUL7 CUL9 CUX2 CUZD1 CXCL12 CXCL5 CXCR4 CXXC5 CYB5A CYB5R2 CYBA CYCS CYLD CYP11A1 CYP26A1 CYP26C1 CYP27A1 CYP27C1 CYP2J2 CYP51A1 CYRIA CYTH2 CYTH3 DAB1 DAB2IP DACT1 DACT2 DAD1 DAPK2 DARS2 DAZL DCAF16 DCPH1 DCTN5 DCUN1D5 DDHD2 DDIT4 DDX5 DEAF1 DEGS1 DELE1 DENND6B DES DGAT2 DGKQ DHCR24 DHRS3 DHTKD1 DHX29 DHX34 DIAPH2 DIO3 DIRAS1 DKK1 DLGAP1 DLK1 DLL1 DLX3 DLX5 DMAC1 DMXL2 DNAJA1 DNAJB1 DNAJB11 DNAJB2 DNAJC3 DNASE2 DNMT3B DOCK3 DOCK4 DPAGT1 DPEP3 DPH2 DPH3 DPP10 DPP4 DPP7 DPPA4 DPYSL5 DRAXIN DRC11 DRD4 DSEL DTX3 DUSP16 DUSP5 DUSP6 DUSP8 DVL1 DYNC2I1 DYNLL1 DZIP1L ECEL1 ECHDC2 ECHDC3 EDA2R EDEM3 EDN1 EDNRA EDNRB EEF1A2 EFEMP1 EFHD1 EFNA2 EFR3A EFR3B EFS EGR1 EHBP1L1 EHD3 EIF1AY EIF2B2 EIF2S2 EIF4EBP1 ELAVL2 ELF3 ELFN1 ELK3 ELMO1 ELOA EMD EME2 EMID1 EMILIN3 EML1 EMP3 ENO2 ENPP1 ENTPD2 ENTREP1 EPAS1 EPHA1 EPHA4 EPPK1 EPRS1 EPS8L1 ERBB2 ERG ERGIC2 ERLIN2 ERP27 ERP29 ETS1 ETV1 ETV4 ETV5 EVA1C EVL EXD3 EXOC2 EXOSC3 EYA2 EZH1 F10 F11R FABP3 FABP5 FADS3 FAH FAM124A FAM149A FAM163B FAM167A FAM171A2 FAM193B FAM78B FARS2 FAT3 FAXDC2 FBF1 FBLL1 FBLN7 FBN1 FBN2 FBN3 FBXL14 FBXL20 FBXO17 FBXO2 FBXO22 FBXO41 FBXO45 FBXW9 FERMT1 FEZF1 FGF11 FGF19 FGF8 FGFBP3 FGFR1 FGFR2 FGFR3 FHDC1 FHL1 FIBCD1 FIGNL2 FILIP1 FJX1 FKBP3 FKBP4 FLCN FLNC FLVCR1 FMNL1 FMNL2 FN1 FN3K FNBP4 FNDC3B FNDC4 FNDC5 FOSL1 FOSL2 FOXB1 FOXD3 FOXG1 FOXI3 FOXL2 FOXN2 FOXO1 FOXO3 FPGS FRAT1 FRZB FSCN1 FST FUCA2 FXYD6 FZD2 FZD5 FZD6 FZD8 GAA GABRA3 GABRB3 GAD1 GADD45B GADD45G GALNT1 GALNT12 GALNT16 GALNT7 GAP43 GAREM2 GARS1 GAS1 GAS6 GATA3 GATAD2B GATD1 GATD3 GATM GBX2 GCAT GCNT1 GCNT2 GDA GDAP1 GDF1 GDF15 GDF3 GDPD2 GDPD5 GEMIN5 GFRA1 GFUS GGA2 GIGYF1 GIN1 GLB1L3 GLI3 GLI4 GLIPR2 GLP1R GLS GLT1D1 GLTP GMPPA GNA12 GNAZ GNG4 GNG7 GNL1 GOLGA6L9 GOLGA8A GOLGA8B GPC2 GPC3 GPM6B GPR143 GPR153 GPR160 GPR162 GPR78 GPRC5C GPSM1 GPX1 GPX8 GRAMD1B GRAMD4 GREB1L GRIK2 GRIK3 GRIN1 GRIN2D GRM3 GRM4 GRWD1 GSDMB GSKIP GSTZ1 GTF2IRD1 GTPBP2 GUCA1B GUSB GVQW3 H1-0 H1-10 H2AC6 H2AC8 H2AJ H2AZ1 H2BC5 H4C11 H4C2 H4C4 H4C8 H6PD HACE1 HAGHL HAPLN1 HAPSTR1 HAS1 HAS3 HAT1 HAUS4 HAUS5 HAX1 HDAC10 HECA HEG1 HERC5 HERPUD1 HES3 HES4 HESX1 HEY2 HEYL HHEX HHIPL1 HIF3A HIKESHI HINT1 HIP1R HMCN2 HMGN5 HMMR HMOX1 HMX2 HP1BP3 HPGD HPN HRC HS6ST2 HSD11B1L HSP90AA1 HSPA12B HSPA1B HSPA4 HSPA4L HSPA5 HSPA8 HSPB1 HSPE1 HSPG2 HSPH1 HTR1A HYCC1 ICAM5 ID1 ID2 ID3 ID4 IDH1 IDH2 IDUA IER5L IFI16 IFNGR2 IFRD1 IGDCC4 IGF2R IGFBP6 IGSF21 IGSF8 IKZF2 IL13RA1 IL17C IL17RB IL17RD IL4R IMPDH2 INHBE INKA2 INPP5D INPP5E INSM1 INSR INTS6 IPMK IPO13 IQCB1 IQGAP1 IQGAP2 IRF2BPL IRF7 IRX1 IRX2 IRX3 IRX5 ISCA1 ISLR2 ITGA2B ITGA5 ITGA7 ITGA9 ITGB1 ITM2A ITPKB ITPRIP ITPRIPL2 JAG2 JAK3 JUN KANK1 KAT7 KBTBD8 KCNAB1 KCNAB3 KCNC3 KCNG3 KCNIP1 KCNJ4 KCNK1 KCNK12 KCNK6 KCNN1 KCNQ4 KCTD11 KCTD12 KDM4A KDM4B KDM6B KIF17 KIF25 KIF2C KIF5A KIF5C KISS1R KIT KLF10 KLF15 KLF8 KLHDC8A KLHL17 KLHL22 KLHL4 KLK10 KLK6 KLK7 KMT5C KNTC1 KRABD3 KREMEN2 KRT19 KRT7 L1CAM L1TD1 L3MBTL1 LAG3 LAMA5 LAMB1 LAMB2 LARGE2 LATS2 LCK LCMT2 LDAH LDB2 LDHD LDOC1 LEF1 LEMD1 LENG8 LGI1 LGR4 LHFPL2 LHX2 LHX5 LIG1 LIMCH1 LIN28A LINGO3 LIPE LITAF LIX1 LLGL2 LMAN2L LMO1 LMO3 LMOD1 LMTK3 LOC400499 LOC728392 LOXL1 LOXL2 LPAR3 LPIN1 LPL LRAT LRATD2 LRP10 LRP2 LRP4 LRRC37B LRRC4B LRRC8A LRRC8D LSM10 LSM3 LTBP4 LUZP2 LY6E LYNX1 LYPD1 LYPD2 LYPD3 LYPD6B LZTS1 LZTS3 MACROD1 MACROH2A2 MAF MAGED1 MAMDC2 MAML2 MAN1A1 MAN1C1 MAN2A2 MAN2B1 MAN2C1 MANEAL MANF MAP1B MAP2 MAP3K1 MAP3K10 MAP3K6 MAP6 MAPK10 MAPK15 MAPK4 MAPK8IP1 MAPK8IP3 MAPKAP1 MARS1 MAST1 MATCAP1 MATK MATN3 MB21D2 MCF2L MCL1 MCTP1 MDFI MDM4 MED14 MED20 MED21 MEDAG MEGF6 MEIS2 MEIS3 MET METTL13 MFHAS1 MGA MGAT3 MICAL1 MICALL2 MICOS10 MID1 MIGA2 MIIP MIMS2 MINDY2 MIX23 MLEC MLLT11 MLLT6 MLPH MLXIPL MMAA MMP17 MMP2 MMP24 MN1 MNMIP1 MON1A MORN4 MOV10 MOXD1 MPP2 MRAP2 MRM1 MROH1 MRPL1 MRPL13 MRPL18 MRPL24 MRPL3 MRPL32 MRPL51 MRPL52 MRPL9 MRPS33 MSH2 MSI1 MSX2 MT1X MT2A MTA1 MTA3 MTCL1 MTCL3 MTHFD2 MTHFD2L MTMR9 MTSS2 MUC1 MVB12B MXRA8 MYADM MYB MYBPC2 MYC MYH14 MYL11 MYL9 MYLK MYO15B MYO1B MYO3B MYORG MYRF MZF1 NAALAD2 NACAD NADK NAGK NALF2 NANOG NANOGP8 NAPRT NARS1 NAT14 NBEAL2 NBPF3 NCAN NCBP1 NCCRP1 NCOA5 NDUFA5 NDUFAF4 NDUFAF8 NDUFB2 NDUFB3 NEBL NECAB2 NECAB3 NECTIN2 NECTIN3 NEDD4 NEDD9 NEFL NEFM NEGR1 NETO1 NEURL1B NFATC4 NFE2 NFE2L1 NFE2L2 NFE2L3 NFKB2 NGRN NHERF2 NHSL3 NIFK NINL NIPSNAP2 NKX1-2 NLGN2 NOA1 NOC3L NOD1 NODAL NOL11 NOL4L NOP10 NOP53 NOS1AP NOTCH3 NPAS1 NPHP4 NPR1 NPR2 NPTX1 NPW NQO1 NR2F2 NR3C1 NR4A1 NR5A2 NRBP2 NRCAM NRG1 NRXN3 NSD1 NSMCE1 NSMCE4A NSMF NSUN7 NT5DC1 NTF3 NTN1 NTS NUAK2 NUDCD1 NUDT9 NUMA1 NXPH2 NXPH3 OAS3 OAT OBSL1 OCIAD2 ODC1 OFD1 OLFM3 OLFML2A OLFML2B OLFML3 OMA1 OPCML OPLAH OPTN OSBPL10 OSBPL5 OSBPL6 OSBPL7 OTUD6B OTX2 P2RY1 P4HTM PABPC1L PACSIN1 PADI3 PAGE4 PAH PAK1 PALLD PALM PAMR1 PANX2 PAPLN PAPPA PARD6G PARK7 PARM1 PARP6 PAX3 PAX7 PCDH10 PCDH18 PCDH7 PCIF1 PCOLCE PCSK2 PCSK4 PCSK9 PCYT1A PDE10A PDE4B PDE6B PDGFD PDGFRB PDIA4 PDIA6 PDLIM2 PDLIM4 PDPN PDZD4 PDZRN3 PEA15 PER3 PFKFB3 PFN1 PGAP3 PGAP6 PGGHG PGM2 PGPEP1 PHACTR2 PHB1 PHC2 PHF1 PHF21B PHF5A PHF8 PHKB PHLDA1 PHLDA3 PHLDB2 PHYHIP PIANP PIF1 PIGL PIGQ PIM2 PIP4P2 PIP5KL1 PITPNA PITPNC1 PKD1 PKDCC PKNOX2 PLA2G4C PLA2G6 PLAAT3 PLAAT5 PLAC9 PLAT PLCD1 PLCL2 PLD2 PLD5 PLEKHA4 PLEKHB1 PLEKHG4 PLEKHG4B PLEKHG5 PLEKHH3 PLEKHO1 PLIN5 PLK2 PLPP3 PLPPR3 PLXDC2 PLXNA1 PLXNB2 PMEL PMEPA1 PMF1 PNCK PNISR PNKP PNPLA2 POGLUT2 POLE POLL POLR1A POLR1B POLR1F POLR3G POMP POU2F3 POU3F1 POU5F1 POU5F1B PPIB PPIC PPID PPM1D PPM1J PPP1R13L PPP1R15A PPP1R16A PPP1R16B PPP1R26 PPP1R3B PPP1R3E PPP2R1B PPP3CA PPP4R4 PRADC1 PRDM14 PREX2 PRICKLE2 PRIMA1 PRKAR2A PRKCD PRMT2IP PRMT6 PROCA1 PRODH PROM1 PROSER3 PRR36 PRRT2 PRTG PRUNE2 PRX PSAT1 PSMC2 PSMC6 PSMD14 PSME3 PSPH PTAR1 PTGIS PTGS1 PTK7 PTN PTOV1 PTPN5 PTPRJ PTPRN PTPRS PTPRU PUM3 PXYLP1 PYGO1 QARS1 QPCTL R3HDM2 R3HDM4 RAB11FIP1 RAB11FIP3 RAB11FIP4 RAB13 RAB17 RAB24 RAB3C RAB43 RALGDS RAPGEFL1 RARG RARRES2 RASA4 RASGEF1B RASGRF2 RASL12 RASSF7 RAX RBBP8 RBBP8NL RBFA RBL2 RBM24 RBM3 RBM47 RECQL4 REEP6 RET REXO2 RFNG RFT1 RFX2 RGL3 RGMA RGS5 RHBDF1 RHBDL1 RHBDL3 RHOB RHOBTB3 RHOT2 RHOU RHPN1 RIDA RILPL1 RIMS3 RIPOR1 RIPOR2 RIPPLY3 RNASET2 RND3 RNF112 RNF126 RNF130 RNF14 RNF175 RNF182 RNF212 RNF215 RNF7 ROR2 RPF2 RPP25 RPRM RPS26 RPS27L RRAS RRM2 RRM2B RRS1 RTN4R RUNX1T1 RXRA RYBP S100A10 S100A16 S1PR2 SACK1E SACK1F SALL1 SALL3 SAMD1 SAMD14 SARS1 SAT1 SBK2 SBNO2 SCARA3 SCARF1 SCD5 SCFD2 SCG3 SCLY SCN4A SCRN2 SDC2 SDF2L1 SDK2 SEC11C SEC14L6 SEC23B SEC31B SELENOM SELENOP SELENOW SEMA3A SEMA3B SEMA3G SEMA4A SEMA4C SEMA4D SEMA5B SEMA6B SEMA6D SEPHS1 SERPINA5 SERPINB1 SERPINB9 SERPINE1 SERPINH1 SERPINI1 SERTAD2 SESN1 SESN2 SESN3 SEZ6 SFRP1 SFRP2 SFRP5 SGSM1 SH2D2A SH2D3A SH2D3C SH3BP2 SH3BP4 SH3GLB2 SH3PXD2A SHANK3 SHB SHC2 SHC3 SHCBP1 SHISA2 SHISAL1 SHMT2 SIMC1 SIPA1L2 SIRPA SIRT1 SIX2 SIX3 SIX4 SIX6 SKA3 SKIDA1 SKIL SLA SLC13A4 SLC16A5 SLC16A7 SLC16A8 SLC1A1 SLC1A3 SLC1A5 SLC1A6 SLC22A17 SLC22A23 SLC25A20 SLC25A29 SLC26A11 SLC26A6 SLC27A2 SLC2A4 SLC30A1 SLC36A4 SLC37A4 SLC39A13 SLC39A14 SLC39A8 SLC3A2 SLC43A2 SLC44A2 SLC44A4 SLC45A3 SLC46A1 SLC4A3 SLC5A12 SLC6A6 SLC6A8 SLC7A1 SLC7A11 SLC7A2 SLC7A3 SLC7A5 SLC8A2 SLC9A5 SLC9A8 SLCO1A2 SLCO2A1 SLCO4C1 SLFN13 SMAD6 SMAD7 SMAD9 SMARCAL1 SMC2 SMIM10L1 SMIM10L2A SMIM24 SMIM30 SMOC2 SMTNL2 SNCB SNX3 SOCS1 SOCS3 SOD3 SORBS2 SORBS3 SOX11 SOX21 SOX3 SOX4 SP110 SP6 SP8 SPCS2 SPHK1 SPHK2 SPIB SPINK5 SPON1 SPON2 SPP1 SPR SPRY2 SPRY4 SPSB1 SPSB3 SPSB4 SPTBN2 SQSTM1 SRCIN1 SRFBP1 SRGAP3 SRI SRP9 SRSF10 SRSF12 SRSF3 SRSF5 SRSF7 SRSF8 SS18L1 SSBP2 SSH3 SSTR3 ST3GAL3 ST6GALNAC6 ST8SIA3 ST8SIA6 STAM2 STAMBPL1 STARD10 STARD9 STAT5A STAT5B STC1 STC2 STEAP1 STEAP2 STIMATE STIP1 STK38L STMN3 STOM STON1 STON2 STOX1 STOX2 STT3B STX16 STXBP6 SUB1 SUFU SULF1 SULT4A1 SUMF1 SUN1 SYDE1 SYDE2 SYN3 SYNDIG1 SYNGAP1 SYNGR1 SYNGR3 SYNJ2 SYNPO SYP SYPL2 SYT12 SYT4 SYT6 SYT7 TAF15 TAF1C TAGLN2 TAOK3 TARS1 TBX19 TBX6 TCEAL8 TCERG1L TCIRG1 TCTA TCTN2 TDRD5 TEAD3 TEF TEK TEKT2 TENM4 TERF1 TERT TES TET2 TEX10 TFAP2C TFR2 TFRC TGFBI TGFBR3L THAP1 THAP2 THBS1 THBS2 THBS4 THRB THSD4 THY1 TIE1 TIGAR TIMM10 TIMM17A TIMM21 TIMM8B TIMMDC1 TIMP2 TM2D2 TM7SF3 TMA7 TMC4 TMED2 TMED9 TMEFF1 TMEM101 TMEM126B TMEM129 TMEM132A TMEM132B TMEM158 TMEM167A TMEM18 TMEM184C TMEM259 TMEM266 TMEM268 TMEM33 TMEM44 TMEM45A TMEM54 TMEM64 TMEM69 TMEM88 TMEM8B TMPRSS13 TMSB4X TMT1A TMTC3 TNC TNFRSF11A TNFRSF19 TNFRSF1A TNFRSF8 TNFSF11 TNIK TNK2 TNNC1 TNNI3 TNNT1 TNNT2 TOMM20 TOMM40L TOMM5 TOMM7 TOMM70 TONSL TOP3B TOX3 TP53I11 TP53I3 TPM1 TPM3 TPST2 TRAF3 TRANK1 TRAPPC5 TRAPPC6A TRDN TRIAP1 TRIB2 TRIM24 TRIM38 TRIM46 TRIML2 TRMT13 TRPS1 TRPV4 TSHZ1 TSHZ3 TSLIG3A TSNARE1 TSPAN13 TSPAN15 TSPAN4 TTC17 TTC9 TTYH1 TUB TUBB2A TUBB2B TUBB3 TUBB4A TUBGCP5 TUBGCP6 TULP1 TUNAR TXNDC17 TXNIP TXNRD1 TXNRD3 UBALD2 UBASH3B UBP1 UCHL3 UGGT1 UGT3A1 ULK2 ULK3 UNC119 UNC13A UNC5A UPF3A UPK3B UQCRQ URB2 USP28 USP3 USP38 USP44 USP9X UTP14A UTP25 VAMP8 VASH2 VCAN VEGFA VGF VGLL3 VIM VIPR1 VIPR2 VOPP1 VPS13C VPS37D VSIG10 VSNL1 VWA2 VWDE VWF WARS1 WDFY2 WDPCP WDR1 WDR11 WDR13 WDR19 WDR27 WDR3 WDR44 WDR77 WDR90 WFIKKN1 WFIKKN2 WHRN WIPF3 WNK2 WNT10B WNT4 WNT9A WSB2 WSCD1 WSCD2 WTIP WWTR1 XBP1 XKR5 XRCC4 YARS1 YARS2 YBX2 ZBTB2 ZBTB22 ZBTB3 ZBTB42 ZC3H11A ZC3H12B ZC3H15 ZC3H6 ZC3HAV1 ZCCHC12 ZDHHC1 ZDHHC14 ZDHHC22 ZDHHC6 ZDHHC8 ZFHX4 ZFP36L2 ZFP42 ZFR2 ZIC2 ZIC3 ZKSCAN1 ZMAT3 ZMPSTE24 ZNF101 ZNF107 ZNF121 ZNF160 ZNF185 ZNF235 ZNF239 ZNF251 ZNF267 ZNF273 ZNF331 ZNF385B ZNF395 ZNF470 ZNF480 ZNF488 ZNF503 ZNF521 ZNF525 ZNF580 ZNF581 ZNF618 ZNF629 ZNF692 ZNF697 ZNF704 ZNF75D ZNF770 ZNF783 ZNF784 ZNF837 ZNF839 ZNF853 ZNF92 ZSCAN2 ZSWIM3 ZSWIM6 ZWILCH ZXDB
Column: 41420_2024_1846_MOESM5_ESM.xlsx-other_list_log10-gene

Paper: PMC10858198
